Paper: PMC8557203
Source: Rummagene, which extracts columns of genes from supplementary tables. Genes are given as human symbols even where the study used another organism, and not in the table's order.

Column: 41420_2021_722_MOESM2_ESM.xlsx-positively_associated_genes-Genes
Caption: genes positively correlated with FBXL10 (Pearson Correlation Coefficient ≥ 0.5) in breast cancer (Table **S1**)  Supplementary table 1
Genes (2324): AARS2, ABCB10, ABCC1, ABCC10, ABCE1, ABCF1, ABCF2, ABHD17B, ABI1, ABI2, ABL2, ABRAXAS2, ABT1, ACAA2, ACAP2, ACBD7, ACP1, ACTL6A, ACTR2, ACTR3, ACTR3B, ACTR6, ADAM17, ADAR, ADAT2, ADCY7, ADD2, ADGRA3, ADH5, ADNP, ADNP2, ADO, ADPGK, ADSL, AEBP2, AFG3L2, AGBL5, AGFG1, AGK, AGMAT, AGO1, AGO2, AGO3, AGO4, AGPAT5, AGTPBP1, AHCTF1, AIRIM, AKIRIN1, AKIRIN2, AKR1B1, ALG10, ALG6, ALKBH2, ALMS1, ALS2, ALX3, ALYREF, AMD1, AMER1, AMMECR1L, ANAPC1, ANAPC5, ANAPC7, ANKIB1, ANKLE2, ANKRD11, ANKRD13A, ANKRD13C, ANKRD17, ANKRD27, ANKRD36, ANKRD36B, ANKS1A, ANKS6, ANLN, ANP32B, ANP32E, AP4B1, APAF1, APBA2, API5, APLF, ARAP2, AREL1, ARHGAP11A, ARHGAP11B, ARHGAP17, ARHGAP19, ARHGAP21, ARHGEF11, ARHGEF19, ARHGEF39, ARHGEF7, ARID1A, ARID3B, ARIH2, ARK2N, ARL5B, ARL6IP6, ARL9, ARMC1, ARMC8, ARPC5, ARRB2, ASAP1, ASAP2, ASB3, ASF1A, ASF1B, ASNS, ASNSD1, ASPM, ASXL1, ATAD2, ATAD2B, ATAD5, ATAT1, ATF7IP, ATG3, ATG4C, ATG9A, ATL2, ATM, ATMIN, ATN1, ATP11A, ATP11C, ATP13A3, ATP2A2, ATP2C1, ATP5F1C, ATP6V0A2, ATP6V1E2, ATR, ATXN1L, ATXN2, ATXN2L, ATXN7L2, AUNIP, AURKA, AURKB, B3GALNT2, B3GNT5, B4GALT5, B4GALT6, BAG2, BAG6, BAK1, BARD1, BAZ1A, BAZ1B, BBS7, BCL11A, BCL7A, BCLAF1, BEND3, BICD1, BID, BIN2, BIRC2, BIRC3, BIRC5, BIRC6, BIVM, BLM, BLOC1S5, BLTP3A, BMAL2, BMF, BMPR1A, BMS1, BNIP2, BORA, BRAP, BRCA1, BRCA2, BRD2, BRD4, BRD7, BRI3BP, BRIP1, BRIX1, BRMS1L, BRPF1, BRWD3, BTAF1, BTBD10, BTBD3, BTF3L4, BTG3, BTN2A1, BTN2A2, BUB1, BUB1B, BUD13, C12orf43, C18orf21, C18orf54, C1orf174, C1orf52, C21orf91, C2orf68, C4orf46, C5orf22, C5orf34, C6orf62, C9orf40, C9orf72, C9orf85, CABLES2, CACYBP, CAD, CALU, CAMK1D, CAMKK2, CAMSAP1, CAPRIN2, CARM1, CARMIL1, CASP2, CASP3, CASP8AP2, CBFA2T2, CBFB, CBL, CBLL1, CBS, CBX2, CBX5, CC2D1B, CCAR1, CCDC138, CCDC14, CCDC150, CCDC171, CCDC18, CCDC50, CCDC59, CCDC77, CCDC82, CCDC88A, CCDC93, CCNA2, CCNB1, CCNB1IP1, CCNB2, CCNC, CCNE1, CCNE2, CCNF, CCNJ, CCNL1, CCNY, CCSAP, CCSER2, CCT3, CCT4, CCT5, CCT8, CD226, CD47, CD83, CDC123, CDC20, CDC25A, CDC25B, CDC25C, CDC42SE1, CDC42SE2, CDC45, CDC5L, CDC7, CDCA2, CDCA3, CDCA4, CDCA5, CDCA7, CDCA7L, CDCA8, CDIN1, CDK1, CDK13, CDK2, CDK2AP1, CDK5R1, CDK6, CDK8, CDKAL1, CDKL1, CDKN2A, CDT1, CDYL, CEBPG, CEBPZ, CELF1, CELF2, CENPA, CENPE, CENPF, CENPH, CENPI, CENPK, CENPL, CENPN, CENPO, CENPQ, CENPU, CENPV, CEP104, CEP128, CEP135, CEP152, CEP162, CEP164, CEP170, CEP192, CEP295, CEP55, CEP57, CEP57L1, CEP72, CEP76, CEP78, CEP83, CEP85, CEP85L, CEP89, CFAP20, CFLAR, CGAS, CHAC2, CHAF1A, CHAF1B, CHAMP1, CHCHD3, CHD1L, CHD4, CHD7, CHEK1, CHEK2, CHERP, CHFR, CHIC2, CHML, CHMP1B, CHORDC1, CHRAC1, CHRNA5, CHUK, CIAO1, CIBAR1, CIP2A, CIT, CKAP2, CKAP2L, CKAP5, CKS1B, CKS2, CLASP1, CLCN4, CLCN5, CLDND1, CLEC2D, CLEC7A, CLP1, CLPB, CLPX, CLSPN, CMAS, CMC2, CMPK1, CMSS1, CMTR1, CNBP, CNIH2, CNOT1, CNOT10, CNOT7, CNOT9, CNTLN, CNTRL, COA7, COCH, COL27A1, COLGALT1, COMMD2, COP1, COPS3, COPS7B, COQ2, COQ3, CORO1C, COTL1, COX10, CPAP, CPOX, CPSF3, CPSF6, CPSF7, CREB1, CRLF3, CRY1, CS, CSDE1, CSE1L, CSK, CSNK2A1, CSNK2A2, CSNK2A3, CSRP2, CSTF3, CTCF, CTCFL, CTDSPL2, CTLA4, CTPS1, CTTNBP2NL, CUL1, CUL2, CUL4A, CUL5, CUTC, CWC22, CWF19L1, CXCL10, CYB5R4, CYREN, CYRIA, CYRIB, DAPK1, DARS1, DARS2, DAZAP1, DBF4, DBF4B, DBR1, DCAF1, DCAF12, DCAF13, DCK, DCLRE1A, DCLRE1B, DCLRE1C, DCUN1D1, DCUN1D5, DDHD1, DDIAS, DDX1, DDX10, DDX11, DDX18, DDX19A, DDX20, DDX21, DDX28, DDX31, DDX39A, DDX3X, DDX46, DDX47, DDX50, DDX51, DDX55, DEDD, DEK, DENND4B, DENR, DEPDC1, DEPDC1B, DEPDC4, DERA, DESI2, DFFA, DFFB, DGCR8, DHTKD1, DHX15, DHX16, DHX33, DHX35, DHX36, DHX37, DHX38, DHX57, DHX9, DIABLO, DIAPH2, DIMT1, DIP2A, DIPK2A, DIRAS1, DIS3, DKC1, DLAT, DLD, DLG1, DLGAP5, DNA2, DNAAF10, DNAH14, DNAJA1, DNAJB11, DNAJC11, DNAJC2, DNAJC21, DNAJC9, DNM1L, DNMT1, DNMT3A, DNMT3B, DNTTIP2, DOCK7, DONSON, DOP1A, DOT1L, DPF2, DPH2, DR1, DRC9, DROSHA, DSC2, DSCC1, DSG2, DSN1, DTL, DUSP11, DUSP12, DVL2, DVL3, DYM, DYRK1A, DYRK4, DZIP1, E2F1, E2F2, E2F3, E2F4, E2F5, E2F6, E2F7, E2F8, ECE2, ECT2, EED, EEF1E1, EFTUD2, EHBP1, EHMT2, EIF1AD, EIF2AK2, EIF2B1, EIF2B3, EIF2S2, EIF3A, EIF3B, EIF3C, EIF5B, ELAC1, ELAVL1, ELF4, ELK1, ELK4, ELOA, EMC1, EMC8, EMG1, EML4, ENOX2, ENTR1, ENTREP3, EP400, EPB41, EPB41L2, EPC1, EPC2, EPCAM, EPHB3, EPRS1, EPS15, EPSTI1, ERC1, ERCC3, ERCC6, ERCC6L, ERCC6L2, ERGIC2, ERI3, ESCO1, ESCO2, ESF1, ESPL1, ESRP1, ESYT2, ETV3, ETV6, EXO1, EXO5, EXOSC10, EXOSC2, EXOSC9, EXT2, EYA3, EZH2, FAAP24, FAF1, FAM111B, FAM117B, FAM124A, FAM133B, FAM135A, FAM161A, FAM168B, FAM171A1, FAM184A, FAM216A, FAM219A, FAM53C, FAM76A, FAM76B, FANCA, FANCB, FANCC, FANCD2, FANCE, FANCG, FANCI, FANCL, FANCM, FARSB, FAS, FASTKD1, FASTKD2, FAXC, FBH1, FBRSL1, FBXL14, FBXL4, FBXO11, FBXO21, FBXO45, FBXO48, FBXO5, FBXW7, FCHSD2, FEN1, FERRY3, FGD1, FGD4, FGFR1OP2, FIGNL1, FIP1L1, FIRRM, FLAD1, FMNL2, FMR1, FNBP1, FNBP4, FNDC3B, FOXC1, FOXJ2, FOXJ3, FOXK2, FOXM1, FOXN2, FOXP3, FOXP4, FRAT2, FRMD3, FRMD4A, FRMD8, FSAF1, FUBP1, FUT4, FXN, FXR1, FYB1, FYTTD1, FZD6, FZD7, GABPA, GABRP, GAN, GAR1, GART, GAS2L3, GATAD2A, GATAD2B, GATC, GBP1, GCFC2, GCN1, GCNT2, GDI2, GEMIN4, GEMIN5, GEN1, GID4, GINS1, GINS3, GINS4, GIT2, GJC1, GLIPR2, GLMN, GLRX3, GLS, GMCL1, GMEB1, GMNN, GMPS, GNAI3, GNB4, GNL2, GNL3, GNL3L, GNPTAB, GOLGA3, GOLGA6L10, GOLGA6L9, GOLT1B, GOPC, GORAB, GPATCH1, GPATCH11, GPATCH8, GPBP1L1, GPC2, GPM6B, GPN1, GPN3, GPR161, GPR180, GPR19, GPR75, GPRIN2, GPSM2, GPX7, GRHL1, GRK6, GRPEL2, GTF2B, GTF2H1, GTF2H3, GTF2H4, GTF2I, GTF3C2, GTF3C3, GTF3C4, GTF3C5, GTPBP2, GTPBP4, GTPBP8, GTSE1, GXYLT1, H2AZ1, HACE1, HASPIN, HAUS5, HAUS6, HAUS8, HBS1L, HCFC1, HDAC1, HDAC2, HDGF, HDIP1, HEATR1, HECA, HELLS, HENMT1, HERC5, HINFP, HIRA, HIVEP1, HJURP, HLA-DOB, HMCES, HMGA1, HMGB1, HMGB2, HMGN3, HMGN4, HMMR, HNRNPA1L2, HNRNPA2B1, HNRNPA3, HNRNPD, HNRNPH1, HNRNPH3, HNRNPK, HNRNPL, HNRNPLL, HNRNPM, HNRNPR, HNRNPU, HNRNPUL1, HNRNPUL2, HPRT1, HPS5, HPSE, HROB, HS2ST1, HSF2, HSP90B1, HSPA14, HSPBAP1, HTATSF1, HUWE1, HYCC1, HYCC2, HYLS1, IARS1, ICE1, ICOS, ICOSLG, IDI2, IFIH1, IFNAR2, IFNLR1, IFRD1, IFT81, IGF2BP2, IKBKE, IL18R1, IL27RA, IL2RA, ILF2, ILF3, ILRUN, IMMT, IMPA1, IMPA2, INCENP, ING3, ING4, INPP4A, INPP5B, INTS10, INTS13, INTS6L, INTS7, INTS8, IPO5, IPO7, IPO8, IPO9, IQCB1, IQGAP3, IRAG2, IRAK1, IRAK1BP1, IREB2, IRGQ, ISG20L2, ISY1, ITCH, ITFG2, ITGB1BP1, ITPR3, ITSN2, IVNS1ABP, IWS1, JADE3, JARID2, JOSD1, JRK, JRKL, KANSL1L, KANSL2, KARS1, KATNA1, KATNBL1, KBTBD6, KBTBD8, KCMF1, KCNAB2, KCTD20, KCTD9, KDM1A, KDM1B, KDM3A, KDM4A, KDM4C, KDM4D, KDM5A, KDM5C, KHDC4, KHDRBS1, KHDRBS3, KHSRP, KIAA1549, KIAA1549L, KIAA1586, KIDINS220, KIF11, KIF14, KIF15, KIF18A, KIF18B, KIF1B, KIF20A, KIF20B, KIF23, KIF24, KIF2A, KIF2C, KIF3C, KIF4A, KIF5B, KIFC1, KIN, KLF11, KLF12, KLHL15, KLHL18, KLHL23, KLHL24, KLHL42, KLHL7, KMT5A, KMT5B, KNL1, KNSTRN, KNTC1, KPNA2, KPNA3, KPNA4, KPNA5, KPNA6, KPNB1, KRAS, KRIT1, KRR1, KTI12, L3MBTL3, L3MBTL4, LAMP3, LARGE2, LARP4B, LARP7, LARS2, LBR, LCLAT1, LCP1, LDHB, LGALSL, LIMS1, LIN54, LIN9, LMNB1, LMNB2, LMO4, LONRF1, LPIN1, LRCH3, LRIG2, LRP12, LRP6, LRP8, LRPPRC, LRR1, LRRC34, LRRC37B, LRRC40, LRRC41, LRRC42, LRRC47, LRRC58, LRRC8B, LRRC8C, LRRC8D, LRRCC1, LRRK1, LSG1, LSM14A, LSM2, LSM6, LTBR, LTV1, LUC7L2, LUZP1, LY75, LYAR, LYN, M6PR, MACF1, MAD2L1, MAFG, MAGOH, MAGOHB, MALT1, MAML1, MAML2, MAMLD1, MAP4K4, MAP7D3, MAPK14, MAPK8, MAPKAPK5, MAPRE1, MARS2, MASTL, MBD1, MBD4, MBNL1, MBP, MCCC1, MCM10, MCM2, MCM3, MCM4, MCM5, MCM6, MCM7, MCM8, MCM9, MCMBP, MCOLN2, MCPH1, MCTS2, MCUB, MCUR1, MDC1, MDH1, MDN1, ME2, MED12, MED14, MED17, MED21, MED26, MED28, MED30, MED8, MELK, MEMO1, METAP1, METAP2, METTL13, METTL2B, METTL4, METTL8, MEX3A, MEX3B, MEX3C, MFHAS1, MFN1, MGA, MGAT5, MGME1, MIB1, MICAL3, MICALL1, MIEF1, MIMS1, MIS18A, MIS18BP1, MKI67, MKRN2, MLF1, MLLT10, MLXIP, MMACHC, MMGT1, MMS22L, MND1, MOB1A, MOB3B, MOGS, MORC2, MPHOSPH10, MPHOSPH9, MPZL1, MRAS, MRE11, MRPL1, MRPL19, MRPL3, MRPL30, MRPL37, MRPL39, MRPL42, MRPL51, MRPL9, MRPS22, MRPS35, MRPS5, MRPS9, MRS2, MRTO4, MSANTD3, MSH2, MSH6, MSI1, MSL2, MSL3, MSN, MTA2, MTAP, MTBP, MTCH2, MTERF1, MTERF3, MTF1, MTF2, MTFR2, MTHFD1, MTHFD1L, MTHFD2, MTIF2, MTMR1, MTMR12, MTMR2, MTNAP1, MTO1, MTOR, MTPAP, MTRFR, MUTYH, MYBL1, MYBL2, MYC, MYD88, MYO10, MYO19, MYO9B, MZT1, NAA15, NAA16, NAA25, NAA35, NAA40, NAA50, NAB1, NAE1, NANP, NAP1L1, NARF, NARS1, NASP, NAT10, NBN, NCAPD2, NCAPD3, NCAPG, NCAPG2, NCAPH, NCBP1, NCBP2, NCBP3, NCK1, NCK2, NCKAP1, NCOA5, NCOA6, NCS1, NDC1, NDC80, NDE1, NDUFA9, NDUFAF4, NDUFAF5, NDUFAF7, NEDD1, NEIL3, NEK2, NEMP1, NEMP2, NFATC3, NFE2L3, NFIB, NFIL3, NFKB2, NFXL1, NFYB, NHEJ1, NHSL1, NIF3L1, NIFK, NINL, NIP7, NIPA2, NKAPD1, NKRF, NLN, NLRC5, NMI, NMT2, NNT, NOB1, NOC3L, NOL10, NOL8, NOL9, NOLC1, NOM1, NONO, NOP14, NOP2, NOP56, NOP58, NOTCH1, NPAT, NPC1, NR2C1, NR2C2, NRBF2, NRBP1, NRDC, NRF1, NRTN, NSD1, NSD2, NSMAF, NSUN2, NSUN4, NT5C2, NT5DC3, NUB1, NUCKS1, NUCLEOLIN, NUDCD1, NUDT15, NUDT19, NUDT21, NUDT3, NUDT5, NUF2, NUFIP1, NUP153, NUP155, NUP160, NUP188, NUP205, NUP210, NUP35, NUP37, NUP50, NUP54, NUP58, NUP62, NUP85, NUP88, NUP93, NUP98, NUS1, NUSAP1, NXT2, OBI1, ODC1, ODF2L, OGFRL1, OIP5, OLFM2, OPA1, OPTN, ORAI1, ORC1, ORC2, ORC5, ORC6, ORMDL1, OSBPL11, OSBPL9, OTUD3, OTUD4, OTUD6B, OTULIN, OTX1, OXNAD1, OXSR1, PABIR3, PABPC3, PABPC4, PABPC4L, PACC1, PAICS, PAIP1, PAK1IP1, PALB2, PANK1, PAPOLG, PAPSS1, PAQR3, PAQR8, PARD3, PARG, PARL, PARP1, PARP2, PARPBP, PARS2, PASK, PATL1, PAXBP1, PBK, PBRM1, PBX2, PCGF6, PCID2, PCNA, PCNP, PCNT, PDCD10, PDCD11, PDCD2L, PDCD5, PDCD7, PDE7A, PDHA1, PDIA6, PDK1, PDS5A, PDSS1, PDXP, PELI1, PEX13, PEX5, PFN2, PGAM5, PGM2, PHACTR4, PHB2, PHC1, PHF10, PHF14, PHF19, PHF20L1, PHF21A, PHF5A, PHF6, PHIP, PHLPP1, PI4K2B, PI4KB, PIAS2, PIF1, PIK3AP1, PIK3C3, PIK3CD, PIKFYVE, PIM1, PIMREG, PIP5K1A, PITHD1, PITPNB, PITPNM2, PITRM1, PIWIL4, PKN2, PLAA, PLAGL1, PLAGL2, PLCB4, PLCG1, PLCH1, PLEKHA1, PLEKHG1, PLEKHG2, PLEKHG4B, PLEKHM3, PLK1, PLK4, PLRG1, PLSCR1, PLXNA1, PM20D2, PMS1, PNISR, PNN, PNO1, PNPT1, PNRC1, POGK, POGLUT1, POLA1, POLA2, POLD1, POLE, POLE2, POLE3, POLH, POLQ, POLR1A, POLR1B, POLR1E, POLR2B, POLR2D, POLR3A, POLR3B, POLR3C, POLR3D, POLR3F, POLR3G, POM121, POM121C, POP1, POU2AF3, PPARA, PPARD, PPAT, PPIG, PPIH, PPIL1, PPM1B, PPM1G, PPM1L, PPP1CB, PPP1CC, PPP1R12A, PPP1R18, PPP1R21, PPP1R8, PPP2R5D, PPP3R1, PPP4R1, PPP4R3B, PPRC1, PPTC7, PRC1, PRCC, PRDM10, PRDM15, PRDM4, PRELID3A, PRIM1, PRIM2, PRKAR2A, PRKCI, PRKCQ, PRKD3, PRKDC, PRKX, PRMT3, PROSER1, PROSER3, PRP4K, PRPF18, PRPF3, PRPF38A, PRPF38B, PRPF40A, PRPF8, PRPS2, PRPSAP1, PRPSAP2, PRR14L, PRR3, PRRC2A, PRRC2C, PRTFDC1, PSAT1, PSIP1, PSMA1, PSMB2, PSMC2, PSMD1, PSMD14, PSMD2, PSMD7, PSME4, PSMG1, PSMG2, PSPC1, PSRC1, PTBP1, PTBP2, PTBP3, PTCD3, PTCH1, PTDSS1, PTGES3, PTMA, PTPN11, PTPN12, PTPN2, PTPN4, PTTG1, PUM1, PUM2, PUM3, PUS1, PUS10, PUS7, PVR, PWP1, PWP2, QKI, QSER1, QSOX2, QTMAN, QTRT2, R3HCC1L, R3HDM1, RAB10, RAB12, RAB29, RAB35, RAB9B, RACGAP1, RAD1, RAD18, RAD21, RAD51, RAD51AP1, RAD51D, RAD52, RAD54B, RAD54L, RAD54L2, RAD9B, RAF1, RALBP1, RAN, RANBP1, RANBP17, RANBP9, RAP2A, RAP2B, RAPGEF1, RARS2, RASA2, RASAL2, RASD2, RASGEF1B, RASGRP3, RASSF2, RASSF4, RAVER2, RB1CC1, RBAK, RBBP4, RBBP6, RBL1, RBM12, RBM12B, RBM14, RBM15, RBM17, RBM19, RBM25, RBM26, RBM28, RBM33, RBM38, RBM41, RBM48, RBM7, RBM8A, RBMS1, RBMX, RBMXL1, RC3H2, RCAN3, RCC1, RCC2, RCCD1, RCL1, RCN2, RDX, RECQL, RELB, RELT, REPS1, REV1, REV3L, RFC1, RFC2, RFC3, RFC4, RFC5, RFWD3, RFX5, RFXAP, RGMA, RHBDF2, RHEB, RHNO1, RHOF, RIC8B, RIF1, RIMKLB, RIMS3, RINT1, RIOK1, RIOK3, RIPK2, RLF, RLIM, RMC1, RMI1, RMND5A, RMP64, RNASEH1, RNASEH2A, RNF138, RNF144A, RNF150, RNF168, RNF19B, RNF214, RNF216, RNF220, RNF24, RNF26, RNF34, RNF38, RNF44, RNF8, RNFT2, RNGTT, RNMT, ROCK1, ROCK2, RPA1, RPA2, RPAP2, RPAP3, RPE, RPIA, RPP30, RPP38, RPP40, RPS7, RPUSD3, RRAGC, RRAS2, RRM1, RRM2, RRP1B, RSRC1, RSRC2, RSU1, RTCA, RTKN, RTKN2, RTTN, RUBCN, RUBCNL, RUMY1, RUMY2, RUMY4, RUNX3, RUVBL1, RWDD3, RYK, S1PR2, SAAL1, SACK1D, SACK1G, SACS, SAE1, SAMD4B, SAMHD1, SAMTOR, SANBR, SAP130, SAP30, SART3, SASS6, SBK1, SBNO1, SCAF4, SCAI, SCARB1, SCHIP1, SCLT1, SCML2, SCYL2, SDAD1, SEC61A2, SEH1L, SEL1L3, SELENOI, SEMA4D, SENP1, SENP3, SENP5, SENP6, SEPHS1, SERBP1, SERPINB9, SERTAD2, SERTAD4, SET, SETD1B, SETD2, SETD5, SETDB1, SF1, SF3A3, SF3B1, SF3B2, SF3B3, SF3B6, SFPQ, SFSWAP, SFT2D2, SGO1, SGO2, SGTB, SH2D2A, SH3BP1, SH3BP2, SH3BP5, SH3GLB1, SH3KBP1, SHCBP1, SHMT2, SHPRH, SIGMAR1, SIKE1, SIM2, SIMC1, SINHCAF, SIRAL1, SIRT5, SKA1, SKA3, SKP2, SLA2, SLBP, SLC15A4, SLC16A1, SLC25A13, SLC25A15, SLC25A19, SLC25A32, SLC25A51, SLC25A52, SLC2A6, SLC30A6, SLC35B4, SLC35F2, SLC35G1, SLC36A4, SLC41A1, SLC4A1AP, SLC5A6, SLC67A2, SLC68A1, SLC71A2, SLC7A1, SLC7A6, SLC9A6, SMAD2, SMAD4, SMAGP, SMAP1, SMARCA4, SMARCA5, SMARCAD1, SMARCB1, SMARCC1, SMARCD1, SMC1A, SMC2, SMC3, SMC4, SMC5, SMC6, SMCHD1, SMG1, SMG5, SMG7, SMIM8, SMNDC1, SMO, SMPD4, SMU1, SMURF1, SMURF2, SMYD4, SNAPC1, SNIP1, SNRNP200, SNRNP40, SNRNP48, SNRPA1, SNRPC, SNRPD1, SNRPG, SNX16, SNX20, SON, SOS1, SOX4, SP4, SPAG5, SPAST, SPATS2, SPC24, SPC25, SPDL1, SPEN, SPG21, SPIB, SPIN4, SPINDOC, SPPL3, SPRING1, SPRTN, SPRY3, SRPK1, SRRM1, SRSF1, SRSF10, SRSF11, SRSF2, SRSF3, SRSF4, SRSF7, SRSF9, SS18, SSB, SSBP3, SSH1, SSR1, SSRP1, SSX2IP, STAG1, STAG2, STAM, STAMBP, STAMBPL1, STARD7, STAT1, STAT2, STEEP1, STIL, STK24, STK26, STK35, STK38, STK4, STMN1, STMP1, STOML2, STRAP, STRN, STX6, SUDS3, SUGP2, SUMO1, SUN1, SUPT16H, SUPT7L, SUPV3L1, SUV39H1, SUV39H2, SUZ12, SVBP, SYK, SYNCRIP, SYNE2, SZRD1, SZT2, TACC3, TADA1, TADA2A, TAF1, TAF11, TAF1A, TAF1B, TAF2, TAF4B, TAF5, TAF5L, TAGAP, TAMM41, TANK, TAOK3, TAP1, TAP2, TARBP1, TARDBP, TARS1, TASOR2, TATDN2, TBC1D1, TBC1D22B, TBC1D23, TBC1D31, TBC1D4, TBC1D7, TBCCD1, TBP, TBPL1, TBX19, TCAIM, TCEANC2, TCERG1, TCF19, TCF20, TCF3, TCF7L1, TCFL5, TCHP, TCOF1, TCP1, TDG, TDP1, TEAD4, TENT4A, TERF2, TES, TET1, TET3, TEX10, TEX261, TEX30, TFAM, TFAP4, TFDP1, TFDP2, TGDS, TGFBRAP1, TGIF2, TGS1, THAP9, THEMIS2, THNSL1, THOC1, THOC2, THUMPD2, TIA1, TIAL1, TICRR, TIFA, TIGAR, TIGD1, TIGD2, TIGIT, TIMCC, TIMELESS, TIMM21, TIMM8A, TIPIN, TIPRL, TJP2, TLCD3A, TLDC2, TLE4, TLR1, TLR6, TM7SF3, TMED2, TMEFF1, TMEM108, TMEM123, TMEM131L, TMEM170A, TMEM185B, TMEM201, TMEM237, TMEM38A, TMEM39A, TMEM39B, TMEM65, TMOD2, TMPO, TMPPE, TMSB15A, TMSB15B, TMTC4, TMX3, TNF, TNFAIP3, TNPO2, TNPO3, TOE1, TOMM34, TOMM5, TONSL, TOP1, TOP2B, TOP3A, TOPBP1, TOPORS, TP53BP2, TPGS2, TPI1, TPP2, TPR, TPX2, TRA2B, TRAF1, TRAF3, TRAIP, TRAPPC10, TRDMT1, TRIAP1, TRIM2, TRIM24, TRIM25, TRIM26, TRIM27, TRIM38, TRIM59, TRIM65, TRIM69, TRIP13, TRIT1, TRMT10C, TRMT11, TRMT13, TRMT6, TRMT61B, TROAP, TRRAP, TSEN15, TSLIG2, TSLIG3A, TSLIG3B, TSN, TSPAN33, TSPYL5, TSR1, TTC13, TTC22, TTC27, TTC4, TTC7A, TTC9C, TTF1, TTF2, TTK, TTL, TTLL4, TUBA1A, TUBA1B, TUBA1C, TUBB, TUBE1, TUBGCP3, TUBGCP4, TUG1, TULP3, TUT4, TXLNG, TXNL4B, TXNRD1, TXNRD3, TYMS, TYRO3, U2SURP, UBA2, UBA6, UBAC1, UBAP2, UBAP2L, UBE2C, UBE2D1, UBE2E1, UBE2E3, UBE2G2, UBE2O, UBE2Q1, UBE2R2, UBE2T, UBE2V2, UBE3C, UBE3D, UBE4B, UBP1, UBQLN1, UBQLN4, UBXN2A, UBXN7, UCHL5, UCK2, UHRF1, UHRF2, UIMC1, UMPS, UNG, UNK, UPF2, UPF3B, UQCC6, UQCRH, UQCRHL, URB1, URB2, USB1, USP1, USP10, USP13, USP15, USP16, USP24, USP27X, USP28, USP31, USP34, USP36, USP37, USP39, USP42, USP45, USP48, USP5, USP6NL, UTP11, UTP14A, UTP20, UTP25, UTP4, UTP6, UXS1, VANGL2, VASH2, VBP1, VGLL4, VHL, VMA21, VPS29, VPS33A, VPS37B, VPS4B, VPS53, VPS54, VPS72, VRK1, VTI1A, WAC, WASF1, WASF3, WASHC4, WDCP, WDHD1, WDPCP, WDR12, WDR3, WDR33, WDR37, WDR4, WDR43, WDR48, WDR5, WDR53, WDR62, WDR75, WDR76, WDR77, WDR82, WIPI2, WNK1, WRAP73, WRN, WRNIP1, WSB2, WTAP, XPNPEP1, XPO1, XPO4, XPO5, XPO6, XPO7, XPOT, XRCC2, XRN1, XXYLT1, XYLB, YAF2, YARS1, YARS2, YBX1, YBX3, YEATS2, YES1, YIPF4, YME1L1, YOD1, YPEL1, YRDC, YTHDF2, YWHAQ, YY1, ZBED4, ZBTB14, ZBTB33, ZBTB35, ZBTB39, ZBTB5, ZBTB8A, ZC3H12C, ZC3H15, ZC3H18, ZC3H8, ZC3HAV1L, ZC3HC1, ZC4H2, ZCCHC14, ZCCHC2, ZCCHC7, ZCCHC8, ZDHHC13, ZDHHC18, ZDHHC20, ZDHHC23, ZFAND1, ZFAND5, ZFP1, ZFP64, ZFP69B, ZFP82, ZFP91, ZFR, ZFYVE9, ZGRF1, ZMIZ2, ZMYM1, ZMYM3, ZMYM4, ZNF10, ZNF121, ZNF124, ZNF140, ZNF142, ZNF143, ZNF146, ZNF180, ZNF184, ZNF195, ZNF200, ZNF202, ZNF207, ZNF22, ZNF23, ZNF232, ZNF235, ZNF248, ZNF250, ZNF251, ZNF26, ZNF260, ZNF267, ZNF273, ZNF280C, ZNF286A, ZNF292, ZNF3, ZNF300, ZNF317, ZNF318, ZNF326, ZNF33A, ZNF35, ZNF354A, ZNF354B, ZNF354C, ZNF367, ZNF382, ZNF384, ZNF391, ZNF398, ZNF426, ZNF430, ZNF431, ZNF438, ZNF461, ZNF462, ZNF470, ZNF473, ZNF496, ZNF501, ZNF507, ZNF512, ZNF518A, ZNF518B, ZNF519, ZNF521, ZNF526, ZNF529, ZNF532, ZNF558, ZNF562, ZNF566, ZNF567, ZNF570, ZNF605, ZNF607, ZNF618, ZNF623, ZNF639, ZNF641, ZNF644, ZNF664, ZNF667, ZNF669, ZNF670, ZNF684, ZNF695, ZNF7, ZNF708, ZNF71, ZNF711, ZNF714, ZNF738, ZNF74, ZNF746, ZNF77, ZNF777, ZNF778, ZNF793, ZNF8, ZNF829, ZNF84, ZNF85, ZNF879, ZNF883, ZNF93, ZPR1, ZRANB2, ZSCAN25, ZUP1, ZW10, ZWILCH, ZWINT, ZXDC, ZYG11A, ZYG11B

Column: 41420_2021_722_MOESM2_ESM.xlsx-negatively_associated_genes-Genes
Caption: genes positively correlated with FBXL10 (Pearson Correlation Coefficient ≥ 0.5) in breast cancer (Table **S1**)  Supplementary table 1
Genes (41): ABHD14A, ALKBH7, ATP5F1D, CCDC159, CD63, CHCHD5, COX7C, DCXR, DHRS4L2, EDF1, ELOB, FIS1, FKBP2, GAMT, GNPTG, GSTZ1, HCFC1R1, IFT43, MPG, MRPL41, MRPL53, MRPL54, NDUFA2, NDUFB1, NPDC1, PFDN5, PHPT1, RAB17, RABAC1, REEP6, RHOC, SERF2, SIL1, SMDT1, SPDEF, TEX264, TMC4, TPRN, TSTD1, UQCR11, UQCRQ
